Paper: PMC13579925
Source: Rummagene, which extracts columns of genes from supplementary tables. Genes are given as human symbols even where the study used another organism, and not in the table's order.

Column: 13073_2026_1706_MOESM1_ESM.pdf-1-Target
Genes (7): CHEK1, SOS1, PTPN11, WEE1, MAP2K7, KRAS, ATR

Column: 13073_2026_1706_MOESM2_ESM.xlsx-Table_S2-Unnamed_4
Genes (352): IL12B, MT-ND5, PDE4A, KIF5B, NTRK2, BCL2L2-PABPN1, ATP4A, NTRK3, ERBB2, NDUFA5, NPM1, PTGS2, CHEK2, PLK4, NDUFS3, NDUFV1, NDUFB8, KIR2DL3, ABL1, PIK3R2, EPHA8, RET, YES1, MS4A1, PPP2CA, PSMA2, ATP4B, KMT2A, PSMA1, HDAC3, PDE4D, PIK3R3, NDUFS6, PTK2B, CYP19A1, ADORA2A, ADRB3, PSMA8, HDAC9, EGFR, MT-ND1, NDUFB4, AURKC, PSMD12, HDAC4, CHEK1, TIGIT, HDAC8, BIRC3, NDUFA1, UBA3, COXFA4L2, FKBP1A, HCK, NDUFA11, NDUFS4, PSMD2, PIK3CD, EPHA5, NDUFA6, GPD2, FRK, ENG, EPHB6, NDUFC2, ADRM1, CYP3A5, PSMD6, DLL4, MAP2K2, BRAF, TEK, FNTA, FYN, NDUFB3, CRBN, HTR3C, RARA, NT5E, NDUFA2, MKNK2, PTK6, LCK, XPO1, PSMB3, MAP2K1, ALK, HTR3B, IDH1, FGFR3, PRKCB, ITGAV, PSMC6, PIM3, GSK3B, FLT1, CD70, EPCAM, PSMD13, ROS1, RARG, MT-ND4, CUL4A, NDUFB11, GRIN1, DHODH, HAVCR2, CD3E, HTR3D, NDUFA13, CD52, IGF2, NDUFB10, MKNK1, ITGB3, TXNRD1, PSMB1, PSMB8, GRIN2A, PSMC2, TNC, CD2, ESR1, DPP4, CDK6, NDUFB2, PARP2, KIT, CD3D, CD3G, MAPK1, PDGFRB, NDUFA12, GRIN2C, FGFR4, CYP3A4, DDR2, LAG3, PSMA4, MDM2, ESR2, IMPDH1, HMGCR, CD274, PSMA7, CCL2, PSMD1, EPHA7, FGFR2, RARB, ADRB2, PARP1, GRIN2B, AKT2, ACHE, EPHB1, RBX1, VEGFA, EPHA6, NDUFC1, KIF11, NDUFB1, ADA, EML4, HDAC7, NDUFAB1, PSMB10, EPHB2, FN1, PIM1, NDUFA10, ATR, BCR, CYP3A7, CDK4, EPHA1, MT-ND4L, MSLN, TACR1, APEX1, ERBB3, CD19, LYN, CD22, GRIN3B, NDUFS5, KIR2DL1, FLT3, PDGFRA, PIK3CA, COL4A4, HSP90AB1, NAE1, DDB1, NDUFAF3, PCSK9, SLC6A4, EPHB3, PKMYT1, PSMC3, PIK3CG, PSMD8, IGF1R, AURKB, HTR3E, PDCD1, NRP1, RPS6KB1, IMPDH2, MEN1, HDAC11, PSMB7, ADRA1B, GRIN3A, PSMD14, EDNRA, SYK, PSMC5, MT-ND3, EPHA4, AR, PIK3CB, ADRB1, SMO, CD74, SRMS, CYP3A43, ERBB4, HDAC6, FGFR1, PSMD3, PSMC4, FGR, MT-ND6, NTRK1, PTK2, NDUFB6, SDC4, NDUFB5, JAK1, NDUFA8, HDAC1, CCND1, NDUFAF2, NOTCH1, HDAC10, NDUFB7, HSP90AA1, CCDC6, PARP3, IL1A, COXFA4, CCR5, CTLA4, HTR3A, PSMA6, MAPK11, PIM2, HDAC2, PNP, PSMB5, CD38, GSK3A, MTOR, PSMB4, SLC6A2, NDUFAF4, NDUFA7, SEM1, PSMB9, TNFRSF17, MAPK3, EZH2, BIRC2, NDUFS8, EPHA10, NDUFAF1, NDUFA3, TP53, ADRA1D, CYP17A1, NDUFS1, NDUFS2, KDR, PPP2CB, MET, NDUFS7, NDUFB9, NDUFV2, CD47, MT-ND2, BTK, PDE10A, RAF1, AKT1, IL23A, ADRA1A, SRD5A1, EPHA2, AKT3, MAPK14, IDH2, CCR2, TTK, PIK3R1, BCL2L2, PDE4C, JAK2, PSMA5, PDE5A, PSMD4, PSMB2, CSF1R, MST1R, PSMB6, SRD5A2, IGF1, PPP5C, CSF1, EPHB4, BCL2L1, FLT4, ITK, AXL, FNTB, SRD5A3, CXCL8, ARAF, HDAC5, IRAK4, EGFL7, KRAS, EPHA3, BLK, PSMC1, WEE1, NDUFA9, GRIN2D, NDUFV3, IDO1, PSMD7, BCL2, MSTN, SRC, F10, PSMB11, PDE4B, PSMA3, PSMD11, AURKA, KLRC1, PIK3R5

Column: 13073_2026_1706_MOESM2_ESM.xlsx-Table_S2-Unnamed_5
Genes (345): LAG3, AKT3, ACHE, PSMC5, ADRA1D, CD2, HSP90AB1, HDAC6, NDUFS2, HCK, IMPDH2, CD70, IGF2, CCL2, CSF1R, CYP3A4, NPM1, NDUFAB1, PSMA5, ADRM1, WEE1, SLC6A4, PSMA1, ABL1, PKMYT1, HTR3B, NDUFS1, PDCD1, CD52, MSTN, HAVCR2, ADRB1, FNTA, SDC4, EPHB3, PSMA6, NDUFB4, COXFA4L2, SRMS, BCL2L2, AURKA, NDUFS3, IRAK4, EGFR, ROS1, ARAF, CSF1, PSMA4, FRK, PDE4C, CYP3A5, MAP2K2, IL1A, IDO1, ATP4B, NDUFA6, PIK3R3, HTR3C, LCK, BIRC3, ITGAV, HTR3A, EPHB1, PTK2B, MSLN, PTGS2, GRIN3A, GSK3B, TTK, TXNRD1, SEM1, NDUFB10, AURKC, NAE1, PSMA2, AURKB, LYN, RARA, NDUFAF2, NTRK3, EPHA6, PSMB1, PRKCB, ITK, GRIN2B, VEGFA, PTK6, NDUFA1, NDUFB9, KIF5B, NDUFAF1, EPHB4, HDAC4, CD274, KIT, TNFRSF17, PSMD2, HDAC8, EDNRA, SRD5A1, HDAC5, ITGB3, CCR2, SRC, PPP2CB, PDE4B, TP53, GRIN2D, DLL4, NDUFA7, PARP2, IMPDH1, ALK, FGFR1, FGFR2, CTLA4, CDK6, PIK3R1, NDUFA9, KIF11, NDUFA5, NDUFA10, KIR2DL3, NDUFA13, F10, AXL, NDUFB2, NDUFA8, MAPK11, NDUFS6, ENG, GRIN2C, MAP2K1, FKBP1A, TIGIT, BIRC2, NDUFV1, PSMD1, PSMD3, NDUFC2, EPCAM, SLC6A2, HDAC7, CD38, PSMD4, UBA3, MDM2, NDUFB3, PLK4, JAK2, RBX1, PSMC4, PSMD14, PSMB4, NDUFAF3, CXCL8, CD3E, DDB1, KDR, HDAC11, HTR3E, GRIN1, ADRA1A, ERBB2, PSMA3, PDE4A, EPHB6, PIM3, COL4A4, NDUFB5, PSMB5, CHEK2, AKT2, CD47, MST1R, DPP4, NT5E, KIR2DL1, PIM1, PSMB10, CDK4, CCR5, TNC, PARP1, FLT4, PIK3CD, EGFL7, EPHA3, MAPK3, FGFR4, HDAC9, ADRB3, NDUFB7, JAK1, ADRA1B, FLT3, NTRK2, NDUFB8, PSMB2, ERBB4, EPHA4, HDAC1, NRP1, XPO1, BLK, PSMC2, RARG, TACR1, HSP90AA1, FLT1, SRD5A2, CD3G, EPHA2, SYK, PCSK9, IDH1, APEX1, MTOR, TEK, PSMB11, PNP, PSMD11, PSMD8, EZH2, ESR2, PDE10A, DDR2, AR, YES1, CYP3A7, CYP17A1, MAPK14, FGFR3, HDAC10, BRAF, PIK3CG, PDE4D, MET, IL23A, EML4, PDE5A, CRBN, NDUFA2, COXFA4, PSMB9, CD19, ADORA2A, RET, ATR, CCND1, EPHA7, RAF1, PIK3R2, NDUFS8, PIK3CB, SMO, EPHA1, PIK3R5, SRD5A3, EPHA5, PSMD12, BCL2, MEN1, NDUFV3, PDGFRB, EPHB2, PDGFRA, GSK3A, IGF1, CD22, IGF1R, NDUFC1, CD74, FGR, NTRK1, PTK2, RARB, NDUFA12, BCL2L1, BTK, MKNK1, ESR1, CCDC6, PPP5C, IL12B, KLRC1, PSMA8, KMT2A, BCL2L2-PABPN1, HMGCR, FNTB, CYP19A1, AKT1, NOTCH1, CYP3A43, GPD2, NDUFS4, FN1, HDAC2, PSMB7, FYN, PSMD6, RPS6KB1, NDUFS5, PSMC1, CD3D, ERBB3, PARP3, MKNK2, ATP4A, GRIN3B, ADRB2, PSMB8, ADA, PSMB3, PIM2, BCR, NDUFS7, NDUFAF4, MAPK1, MS4A1, EPHA8, HDAC3, PSMC3, IDH2, PIK3CA, NDUFA3, GRIN2A, NDUFV2, DHODH, PSMC6, HTR3D, PPP2CA, PSMD7, NDUFB11, PSMB6, CHEK1, PSMD13, NDUFB1, NDUFB6, CUL4A, PSMA7, KRAS, NDUFA11, EPHA10

Column: 13073_2026_1706_MOESM2_ESM.xlsx-Table_S2-Unnamed_7
Genes (387): PIM1, EGFL7, BTK, PSMB4, FANCA, HDAC2, NRAS, NDUFB7, MEN1, CD70, BRCA1, RARB, RAD51B, NDUFB4, PSMB3, HTR3B, F10, EPHA2, FANCL, MT-ND6, ADRM1, EDNRA, PSMD7, PCSK9, PNP, HDAC4, RARG, NBN, CYP3A43, ADRB3, BARD1, NDUFB6, CYP3A5, PSMD2, PSMD13, GRIN2A, SRSF2, HDAC1, SMO, NDUFA8, CXCL8, FKBP1A, EPCAM, PTK2, IGF2, NDUFA12, PSMD3, DHODH, CD3E, KIR2DL3, PPP5C, NDUFA13, NRP1, EGFR, NDUFB2, MAPK14, DDR2, NOTCH1, ABL1, U2AF1, MTOR, MET, NDUFB9, LCK, FYN, TXNRD1, ADA, CD52, SMARCB1, MT-ND3, PSMA7, ESR2, EPHB3, TACR1, RAD51C, NTRK1, ITK, PIM2, MT-ND4, FGFR3, BIRC2, FLT1, MAP2K2, CYP19A1, PSMD11, PSMB8, PDGFB, ATR, CHEK2, HDAC11, EML4, PIK3R1, MS4A1, ATP4B, SF3B1, AURKC, TEK, NDUFAB1, CCDC6, HTR3E, TSC2, KIF11, HTR3A, FNTA, NDUFAF3, SRMS, PDE4C, PSMB7, CD74, LYN, PSMC1, CRBN, AURKB, CD2, CCNE1, TNC, EPHA4, NDUFS6, CUL4A, CSF1, PSMD12, TP53, KDR, KMT2A, PSMB11, NTRK2, SRD5A1, PSMA2, PTK6, NDUFS3, PSMB9, IMPDH1, MAPK3, AR, ADRA1D, PSMC2, AXL, NDUFV2, CD3G, EPHA3, ADRB1, ATP4A, PLK4, IGF1, MSTN, FGFR2, TNFRSF17, PRKCB, PIK3R3, GSK3B, PDE10A, ADRB2, CDK12, IL12B, GRIN1, BIRC3, MAPK1, CYP17A1, MT-ND1, DPP4, PIK3R2, CDK4, NDUFB8, GPD2, NDUFA7, RARA, SRD5A3, ERBB4, HMGCR, HDAC3, SYK, NDUFA1, NDUFC1, MLH1, IRAK4, EPHB2, PSMC5, COXFA4, SLC6A4, RAD54L, CCL2, PSMD1, CD22, PSMA3, ROS1, XPO1, KIT, MDM2, JAK2, NF1, NT5E, PIK3R5, EPHA7, NDUFB10, WEE1, PSMD8, NDUFA2, FGR, BRAF, EPHA8, FBXW7, HSP90AB1, FRK, AKT3, MKNK2, EPHB4, NDUFS7, HTR3D, PTK2B, PSMC6, FGFR4, PDCD1, SRD5A2, JAK1, CYP3A4, PSMA6, CTLA4, ADRA1B, GRIN2B, BRIP1, MRE11, COL4A4, BCL2L1, NDUFS8, FLT4, GRIN3B, KRAS, IDH1, PSMB6, NDUFB11, IGF1R, ADORA2A, PSMA5, DLL4, KLRC1, PDGFRB, MAP2K1, CCND1, PTGS2, PARP1, ITGAV, EPHA5, YES1, BRCA2, NDUFV1, NDUFS1, PIK3CD, PSMD6, PALB2, KIR2DL1, NDUFA6, NDUFA3, IL23A, AKT1, LAG3, HCK, BCL2L2, EPHB1, CSF1R, TSC1, HRAS, PIM3, CD274, IDO1, CDK6, GRIN2D, HDAC8, PPP2CB, DDB1, MT-ND4L, AKT2, PIK3CB, HDAC7, VEGFA, IMPDH2, KIF5B, NDUFA9, PARP3, MT-ND2, EPHA6, BLK, RBX1, NDUFB3, HAVCR2, PSMA4, ERBB3, NAE1, KDM6A, HDAC10, PDGFRA, EPHA1, PSMC4, NDUFS2, IDH2, RET, PTEN, CYP3A7, PDE5A, TIGIT, SDC4, NDUFAF1, MSLN, CDKN2A, EZH2, CD19, SRC, PSMD4, PSMB5, GRIN2C, ATM, CCR5, FNTB, HSP90AA1, EPHB6, CCR2, SLC6A2, ESR1, BCL2L2-PABPN1, PDE4D, PSMB1, APEX1, PSMB10, PDE4A, MT-ND5, MAPK11, NDUFB1, ARAF, NDUFC2, FN1, PPP2CA, PSMD14, UBA3, PSMA8, PIK3CG, HTR3C, CD47, NDUFB5, GRIN3A, NPM1, BCL2, ALK, CD38, NDUFA10, EPHA10, PSMA1, FGFR1, AURKA, TTK, HDAC9, NDUFAF2, ACHE, RAD51D, PSMB2, MKNK1, RPS6KB1, HDAC6, NDUFA11, COXFA4L2, ADRA1A, NDUFA5, NDUFAF4, ARID1A, CD3D, MST1R, SEM1, PTCH1, NRG1, NDUFS4, NTRK3, PIK3CA, FLT3, ITGB3, IL1A, ENG, NDUFV3, GSK3A, BCR, ZRSR2, HDAC5, PDE4B, CHEK1, PPP2R1A, RAF1, PSMC3, PARP2, ERBB2, NDUFS5

Column: 13073_2026_1706_MOESM3_ESM.xlsx-Table_S4-Unnamed_1
Genes (367): NDUFA2, CUL4A, KIR2DL1, NDUFB2, ERBB2, FNTB, PSMC4, HSP90AB1, MEN1, HSP90AA1, NDUFS7, ADA, PDE4B, HDAC9, MET, NDUFS3, ITGB3, IMPDH1, PSMB6, PALB2, NAE1, PIK3CB, EML4, COL4A4, MSTN, AR, EPHA3, HDAC2, IDO1, SRD5A1, BRCA2, MRE11, EPHA1, CHEK1, KIR2DL3, EPHA10, KIT, PARP3, AKT2, CD74, CCR5, HDAC6, CD3E, PIK3R1, TACR1, CHEK2, PIK3CA, PTEN, FGFR4, CD2, DDR2, SYK, ABL1, KDM6A, GRIN2D, EPHA5, NTRK1, PSMA6, IGF1R, PSMA8, MAPK11, PIM3, CYP3A4, ITK, JAK1, PSMB8, TP53, HTR3E, NDUFS6, PSMB4, DLL4, ERBB4, PTK6, CYP19A1, BCL2L2-PABPN1, XPO1, NDUFB4, GRIN2A, NDUFAB1, PIK3CG, PIM2, CTLA4, FYN, PSMD14, NDUFS2, CD3D, ADRB3, ESR2, PPP5C, NDUFV1, TNFRSF17, DHODH, UBA3, ROS1, EPHA6, PDGFB, CYP3A7, BCL2, IL12B, PSMA2, RARB, PDE10A, PDE4D, PSMB10, SLC6A2, TEK, PARP1, FANCA, MAPK3, BARD1, HDAC8, HDAC11, PTK2, CSF1, NDUFA8, PARP2, FN1, CD3G, RBX1, ARAF, GRIN2C, DPP4, VEGFA, AURKA, MKNK1, GRIN3B, PDGFRB, EPCAM, NDUFA9, FGFR2, MS4A1, RAD54L, CCL2, EPHB1, GRIN3A, PTK2B, BCL2L1, HDAC1, TSC2, GRIN1, EPHA4, ATR, MSLN, NDUFB10, PSMB11, ALK, RAD51C, PSMA3, CDK6, KIF11, HRAS, RAF1, NDUFA12, NDUFA13, NTRK3, FBXW7, HMGCR, GPD2, AKT1, CYP3A43, ATP4B, NDUFC2, EPHB3, PSMB2, PSMD13, SRMS, KLRC1, SRD5A3, AKT3, NRP1, FLT1, PSMD6, KIF5B, BCL2L2, ITGAV, EGFR, NDUFAF4, SLC6A4, SMARCB1, FGFR3, PSMB5, MAP2K2, CXCL8, NRG1, PSMC6, PSMB1, SRSF2, NDUFS5, HDAC7, NDUFS8, RARA, PNP, EDNRA, PPP2CB, CSF1R, PIM1, FLT3, PSMD11, PSMB9, MDM2, EPHA7, JAK2, F10, SRD5A2, IMPDH2, ADRA1D, NT5E, PCSK9, NDUFV3, NPM1, GSK3B, PSMA5, CCND1, ARID1A, GRIN2B, RPS6KB1, RAD51D, CD47, CDK4, NDUFA11, AXL, SEM1, RET, MAPK1, PPP2R1A, NDUFB6, IGF1, FLT4, TIGIT, PDE5A, PDGFRA, BRAF, SDC4, CDKN2A, PSMB7, EGFL7, FNTA, HCK, ERBB3, NDUFA10, CYP3A5, EPHB2, PSMD7, EPHB6, HTR3A, PIK3R2, IDH1, MAPK14, AURKC, KRAS, NDUFAF1, LAG3, PIK3R3, FRK, CD19, BLK, PSMC3, MTOR, LCK, PTGS2, EPHB4, PRKCB, PSMC1, PPP2CA, PSMD12, TTK, DDB1, NRAS, ADRB2, MKNK2, NOTCH1, TSC1, RARG, FANCL, ADRA1B, PSMD8, NDUFA3, ACHE, HDAC5, EZH2, FGFR1, NBN, NDUFB5, CD274, ADRM1, NF1, HAVCR2, NTRK2, PSMA1, CCDC6, CDK12, EPHA2, ADRA1A, KDR, PSMD1, PSMD4, BIRC2, FKBP1A, CD38, PSMA7, CD22, IGF2, ADRB1, SF3B1, KMT2A, PSMC2, PSMB3, NDUFA5, PSMD2, YES1, PTCH1, BIRC3, RAD51B, SRC, IL1A, PDE4A, ATM, PSMC5, CCR2, ATP4A, AURKB, PDE4C, IDH2, CD70, HDAC10, PSMD3, IRAK4, HTR3D, MLH1, TNC, LYN, NDUFS1, BCR, PIK3CD, BRCA1, COXFA4L2, CYP17A1, GSK3A, NDUFB9, CCNE1, IL23A, ZRSR2, ESR1, PLK4, NDUFAF3, PDCD1, NDUFAF2, APEX1, ENG, WEE1, ADORA2A, MAP2K1, NDUFV2, TXNRD1, HTR3B, NDUFC1, PSMA4, BRIP1, EPHA8, NDUFB7, HTR3C, SMO, MST1R, HDAC4, NDUFS4, NDUFA7, PIK3R5
